Paper: PMC12454934
Gene lists read by software from the paper's tables and supplementary files (Rummagene). Names were converted to human gene symbols, whatever the organism studied; row order is not kept.

Column: bbaf436.nxml-Table_1-Targeting_peptides; bbaf436.nxml-Table_4-Targeting_peptide; supplementary_submit_bbaf436.docx-2-Table_S3_Cross-validation_performance_of_MULoc-Target_on_the_ECO_0000269_subset_of_the_UniProt-EC7_dataset
Genes (7): PTS MCAT PHGDH NES C4B TFF2 TH
